Paper: PMC6558366
Gene lists read by software from the paper's tables and supplementary files (Rummagene). Names were converted to human gene symbols, whatever the organism studied; row order is not kept.

Column: fgene-10-00501.nxml--Gene_locus
Caption: the eleven cases were solved and the specific causative mutations can be found in **Table 2**  Genetic findings of the patients screened in this study, mutations, their effect on the protein, genes mutated, and nature of the mutationsADGRV1CDH23CLRN1USH2APCDH15
Genes (14): USH2A, PDZD7, CEP250, USH1G, PCDH15, CLRN1, USH1C, HARS1, MYO7A, WHRN, ADGRV1, PCARE, CDH23, CIB2

Column: fgene-10-00501.nxml--Gene
Genes (5): PCDH15, ADGRV1, CDH23, CLRN1, USH2A
